Gene lists read by software from the paper's tables and supplementary files (Rummagene). Names were converted to human gene symbols, whatever the organism studied; row order is not kept.

Genes (29): CD81 CITED4 COL11A2 FAM229A FNDC4 FZD5 IFITM5 INAFM1 KCTD12 LGI2 MAFB MATK METRN MLYCD MOB2 MRM1 MRPL36 MYLK2 NACC2 NAT14 NDRG4 PCSK1N PNPLA2 RAPGEF3 SFRP5 SNAP29 TMEM203 TUSC1 ZXDC
Column: mmc1.docx-1-FADEM-Stiff_MeHA_vs_FADEM-Soft_MeHA

Genes (29): ADAMTS1 ADAMTSL3 ATP13A3 CCNJ CNTNAP4 COL2A1 CRISPLD1 DDAH1 DKK2 EFEMP1 EPHA4 FAM13C FAT4 IGDCC4 IGFBP5 INHBB KIAA0408 LIPG MAN1A1 MATN2 MMP13 NID1 PPM1K RBL1 SST SVEP1 VGLL3 XIRP1 ZNF711
Column: mmc1.docx-1-FADEM-Stiff_MeHA_vs_FADEM-Soft_MeHA_3

Paper: PMC11904587
